Paper: PMC9293893
Gene lists read by software from the paper's tables and supplementary files (Rummagene). Names were converted to human gene symbols, whatever the organism studied; row order is not kept.

Column: 41598_2022_16376_MOESM1_ESM.xlsx-Figure_4-Unnamed_3
Caption: decreased compared to NS (Fig. 7E). Data supporting the results is available in the **Supplementary File**  Supplementary Information
Genes (88): ACTB, ADGRB1, AKT1, ANG, ANGPT1, ANGPT2, ANGPTL4, ANPEP, B2M, CCL11, CCL2, CCN2, CDH5, CNMD, COL18A1, COL4A3, CSF3, CXCL10, CXCL2, CXCL8, CXCL9, EDN1, EFNA1, EFNB2, EGF, ENG, EPAS1, EPHB4, ERBB2, F3, FGF1, FGF2, FGF6, FGFR3, FLT1, FN1, GAPDH, HGF, HIF1A, HPRT1, HPSE, IFNG, IGF1, IL1B, IL6, ITGAV, ITGB3, JAG1, KDR, LEP, MDK, MMP14, MMP2, MMP9, NOS3, NOTCH4, NRP1, NRP2, PDGFA, PECAM1, PGF, PLAU, PLG, PROK2, PTGS1, RPL13A, S1PR1, SERPINE1, SERPINF1, SPHK1, TBX1, TEK, TGFA, TGFB1, TGFB2, TGFB3, TGFBR1, THBS1, THBS2, TIE1, TIMP1, TIMP2, TIMP3, TNF, VEGFA, VEGFB, VEGFC, VEGFD

Column: 41598_2022_16376_MOESM1_ESM.xlsx-Figure_5-Unnamed_2
Caption: decreased compared to NS (Fig. 7E). Data supporting the results is available in the **Supplementary File**  Supplementary Information
Genes (30): ADGRB1, ANG, ANGPT1, ANGPT2, CXCL2, CXCL8, EDN1, EFNB2, F3, FGF1, FGF2, HPSE, IL6, ITGB3, MMP14, MMP2, MMP9, PDGFA, PECAM1, PGF, PLAU, PTGS1, S1PR1, SERPINF1, SPHK1, TGFB2, TGFB3, TIMP1, TIMP3, VEGFD
